Paper: PMC11609306
Source: Rummagene, which extracts columns of genes from supplementary tables. Genes are given as human symbols even where the study used another organism, and not in the table's order.

Column: 41392_2024_2034_MOESM2_ESM.pdf-3-Unnamed_0
Genes (5): ENO1 HK2 LDHA PFKL PKM
